Paper: PMC9758571
Gene lists read by software from the paper's tables and supplementary files (Rummagene). Names were converted to human gene symbols, whatever the organism studied; row order is not kept.

Column: mmc1.docx-1-Antibody
Caption: Multimedia component 1
Genes (12): CD163, FTH1, SLC40A1, NLRP3, FASN, FTL, CD68, HMOX1, GPX4, MT-CO2, SREBF1, GAPDH
